Gene lists read by software from the paper's tables and supplementary files (Rummagene). Names were converted to human gene symbols, whatever the organism studied; row order is not kept.

Genes (17): XPNPEP2, TSC22D3, GPR119, FAAH2, ERCC6L, SASH3, OCRL, NHSL2, ZDHHC9, MID2, SLC25A14, BCORL1, MARS2, CLIC2, RAB33A, AIFM1, PIN4
Column: MEC-34-e17731-s002.pdf-1-Gene

Paper: PMC12573742
